Paper: PMC11098741
Gene lists read by software from the paper's tables and supplementary files (Rummagene). Names were converted to human gene symbols, whatever the organism studied; row order is not kept.

Column: 41587_2023_1873_MOESM1_ESM.pdf-14-IRAK1BP1
Genes (10): ADO, ARHGDIB, GFRA1, IGFBP3, IRAK1BP1, KANK1, KIF13B, KNTC1, PDE6H, SHISA2

Column: 41587_2023_1873_MOESM1_ESM.pdf-15-LINC00437
Genes (7): ARHGEF18, ASXL3, FBXL22, HERC1, PDIA2, TMEM230, ZNF557

Column: 41587_2023_1873_MOESM1_ESM.pdf-16-symbol
Genes (7): CPZ, DDX60, ERGIC1, RUNX1, SCAMP1, TEX44, ZNF595

Column: 41587_2023_1873_MOESM1_ESM.pdf-17-ERGIC1
Genes (6): ACBD7, ERGIC1, MAP3K4, NACAD, PIK3CG, PIP

Column: 41587_2023_1873_MOESM1_ESM.pdf-18-FANK1-AS1
Genes (10): ADAM12, C10orf143, CDAN1, IL16, NELL1, NR2F2, PTGDR, STARD9, TP53I11, TTBK2

Column: 41587_2023_1873_MOESM1_ESM.pdf-21-SLC27A5
Genes (5): ANKRD60, GRAMD4, SLC25A18, SLC27A5, VAPB

Column: 41587_2023_1873_MOESM1_ESM.pdf-22-Gene
Genes (53): ADGRL2, ATP6V1B1, CDC14A, CELSR2, CEP350, CLIP4, CNTNAP5, CPSF3, CTNNA2, DDR2, DNAJC16, DPP10, EPC2, FCRL3, GEMIN6, GPR39, HCN3, HMCN1, KAZN, KIF26B, LTBP1, LYPD6B, MARK1, MAST2, MATN1, MBD5, NCOA1, NPAS2, OSBPL9, PAPPA2, PAX8, PLA2G4A, RASAL2, REL, RNF220, RPRD2, RYR2, SELL, SGIP1, SLC22A15, SLC30A6, SNTG2, SPTBN1, SYT14, THSD7B, TP73, TRAF3IP3, TRIM46, TTL, UBAP2L, USP21, WNT3A, ZMYM4

Column: 41587_2023_1873_MOESM1_ESM.pdf-23-LINC01920
Genes (43): ACAD9, AGAP1, ATP2C1, B3GNT7, CACNA2D3, CD96, CERS6, COL8A1, CRYBG3, CSNK2A2IP, DAG1, DIPK2A, EPHB1, FAM117B, GLS, GRM7, KALRN, KBTBD12, KIF15, MME, MRPS22, NAALADL2, NCK1, NECTIN3, NLGN1, PLCL1, PLCXD2, PLS1, PPAT, RAB5A, RASA2, RGS12, RHBDD1, RNF212, RSRC1, SLC6A11, SPAG16, SPON2, TBC1D14, TMEM108, TP63, TSC22D2, UPP2

Column: 41587_2023_1873_MOESM1_ESM.pdf-24-LINC02429
Genes (42): ADAMTS16, ADCY2, ADGB, ADGRB3, ADGRL3, ADGRV1, ANK2, ATG10, BANK1, BLTP1, CD109, CDKAL1, COL19A1, CWC27, DOCK2, ENPP3, FREM3, GALNT7, GALNTL6, GRIA1, GRID2, GRIK2, HIVEP1, KCNQ5, KPNA5, MAPK14, MEGF10, MGST2, MMRN1, NAF1, NKAIN2, NT5DC1, OPRM1, PDE7B, RAP1GDS1, SLC35F1, SMAP1, TBC1D22B, TENM3, TMEM131L, TRIM2, TRIO

Column: 41587_2023_1873_MOESM1_ESM.pdf-25-ARID1B
Genes (45): ADAM18, ADAM22, C8orf34, C8orf74, CDK14, CHPF2, CNTNAP2, CPED1, CRPPA, CUX1, DDHD2, DLGAP2, EEPD1, EGFR, EXTL3, FNDC1, FOXP2, GHRHR, GNAI1, GNGT1, HDAC9, HMBOX1, ITGB8, KCND2, LRRN3, NKAIN3, NPSR1, NRG1, NXPH1, PACRG, PHF14, PLXNA4, PREX2, PTPRZ1, RUNDC3B, SGK3, SND1, SNTG1, SULF1, SUN1, UBE3C, UMAD1, VWC2, XKR4, ZNF804B

Column: 41587_2023_1873_MOESM1_ESM.pdf-26-LACTB2-AS1
Genes (48): ADAMTSL1, ANO5, ATRNL1, CACNB2, CCDC7, CCNY, CELF2, CTNND1, DENND3, EIF3F, GCNT1, GPR158, GTPBP4, INTS8, KIAA1217, LRMDA, METTL15, MMP26, MROH1, MTAP, MYPN, NELL1, PCSK5, PDCD4, PFKFB3, PGAP4, PHRF1, PRKG1, PRR5L, RORB, SH2D4B, SLC26A7, SLC30A8, SORCS3, SPTLC1, STIM1, SYT9, TEAD1, TLE4, TLR4, TMC1, TSPAN18, TTC17, UNC5B, WDFY4, ZFHX4, ZFPM2, ZMIZ1

Column: 41587_2023_1873_MOESM1_ESM.pdf-27-DISC1FP1
Genes (31): AKAP6, CNTN5, CRADD, DGKH, FAT3, FLI1, GPATCH2L, GPC5, GPC6, GPRC5A, GRIA4, GTF2F2, HS6ST3, KCNK10, LIN52, LRP6, LRRIQ1, MGST1, MYO16, NCAM1, NRXN3, OAS1, OR8D4, PIK3C2G, POLR3B, POU2F3, RAD51B, STARD9, TMEM132B, TMTC2, UNC13C

Column: 41587_2023_1873_MOESM1_ESM.pdf-28-IQCH
Genes (49): ABCC1, AGBL1, AXL, CDH13, CDK10, CSNK2A2, CTNNBL1, DCC, DNAH9, DNTTIP1, FGF21, FUS, IGF1R, KCNJ2, KDM4B, KIZ, LENG8, MACROD2, ME2, MGAT3, N4BP1, PHACTR3, PLEKHF1, PTPRM, RAB11FIP4, RAB31, RAI1, RBFOX1, RBM11, RUVBL2, SERPINB10, SETBP1, SHISA6, SIPA1L3, SLC14A2, SLC16A5, SUPT5H, TANGO6, THSD4, TMC2, TMC3, TSEN54, TSHZ2, VAV1, VMP1, VSTM2L, ZNF419, ZNF536, ZNF544
